Source: Rummagene, which extracts columns of genes from supplementary tables. Genes are given as human symbols even where the study used another organism, and not in the table's order.

Genes (8): NCR1 KIR2DS1 KLRK1 NCAM1 KLRD1 LAMP1 IL2RB B3GAT1
Column: Table_1.docx-0-Antibody
Caption: a performance check. The anti-human monoclonal antibodies used for flow cytometry are listed in **Supplementary Table 1**  Click here for additional data file

Paper: PMC9101514
